Paper: PMC11246857
Gene lists read by software from the paper's tables and supplementary files (Rummagene). Names were converted to human gene symbols, whatever the organism studied; row order is not kept.

Column: Table_14.xlsx-Table_S14-group
Genes (12): IL9, IL5, IFNG, IL4, CCL5, IL13, IL3, IL6, CALCA, CCL2, IL17A, TNF
